Paper: PMC10146282
Gene lists read by software from the paper's tables and supplementary files (Rummagene). Names were converted to human gene symbols, whatever the organism studied; row order is not kept.

Column: plants-12-01630.nxml--Chromosome
Caption: 27,837 for P. trifoliata (38.42%). All the detailed information on DSNPs is provided in **Table 1**  Distribution of the 72,452 diagnostic SNPs (DSNPs) per taxon and per chromosomeC1C2C3C4C5C6C7C8C9Total%
Genes (7): C5 C2 C6 C4A C9 C3 C7
